Paper: PMC11082287
Gene lists read by software from the paper's tables and supplementary files (Rummagene). Names were converted to human gene symbols, whatever the organism studied; row order is not kept.

Column: Table_4.xlsx-Sheet_1-Supplementary_Table_S4_Screening_of_differentially_expressed_genes_in_different_STK11_status_in_LUSC_cohort
Genes (140): TRIP6 HID1 DNAJC12 LRRC31 GPR35 TSPAN8 ADGRG5 ERLN C11orf86 POGLUT3 GPR87 HGD FOXA3 CTAG2 MUC2 SMPD3 SCPEP1 NR0B2 TMEM80 CPS1 TRIM29 SMOC1 HDGFL3 TM4SF20 AKR7L NPTX1 AQP5 NTF4 MUC6 ITGB4 PLEKHA6 PCSK1 UBXN10 KIF5C PTPRS SPINK13 CAPN8 CALCA GRAMD1B SCN3A RET OPRD1 ASCL1 ANKS4B DCDC2 GFI1 TJP3 BMP6 DMPK STAP2 CELF3 ABCC2 TINAG SEMA4A DDAH1 EPHB4 SESN3 ATP2A3 SH3GL3 EPS8L3 MUC5AC SPINK4 TESC GJB1 RAP2B SLC2A1 APOBEC3C AKR7A3 FA2H EFS GCNT3 JAG1 HAVCR1 ANXA13 SLC39A5 THPO HOXB6 DGKA CGA CAPN1 SPINK1 PKP1 C9orf152 PNPLA7 KIF12 PDE3A C4BPB HNF1A ENTPD8 CACNA1H HOXB5 BHLHA15 HNF1B NAB2 IHH FGF11 FGFR4 ICA1 EGFR DUSP4 FGL1 SLC14A2 BHMT2 GOLT1A ACY3 TFF3 SLC7A2 SPDEF PRR15L MUC13 SFTA2 RIIAD1 LGSN SEC11C CRACR2B TAS1R3 KLB TXK S100P SCG3 COL7A1 SGK2 TP63 MYEOV MAB21L4 ABCB1 TFF1 KCNE4 HAL PDE10A VIL1 ETNPPL MEP1B RAB17 COL25A1 IFI16 AMBP KRT5 IGFBP1 CAMK2N1

Column: Table_5.xlsx-Sheet_1-Supplementary_Table_S5_Screening_of_differentially_expressed_genes_in_different_STK11_status_in_LUSC_cohort
Genes (571): ADGRD1 C4orf54 ASPG HHLA2 GABRE ITGA2 PLAT RORB SPINK4 IYD MTNR1A NR4A1 LPL BAALC APOH GPX2 SHISA3 CTNND2 THPO WNT4 KRT83 GBP6 MUC4 SLC7A2 SIX3 CLDN16 ZFP57 HMGCS2 VAX2 SLC52A1 PCSK9 FHOD3 SYT4 KDM5D DUSP4 TF ERN2 ENO3 PLAU CLXN SLC44A5 CST6 ADSS1 GREB1 B3GAT1 HAVCR1 TM4SF5 GLDC KCNE4 CD207 GJB6 C5 HAL SLC28A2 GFRA3 H2AC25 BRSK2 DOC2A NEUROD1 MYLK3 CATSPERB VGLL1 AVPR1B TRIM40 FSTL4 HOXA13 TMEM59L WDR87 CLEC5A TAF1L BPIFA1 IZUMO2 ALDH3A1 CA12 LRRC26 NNMT PDIA2 CFHR3 CST1 THBS4 SLC7A11 PKP1 INSL4 GLB1L3 LHX1 PCSK1 MSLN ADORA1 CBR1 MSMB CACNG4 SMPX CHRNA5 DDX3Y PAX7 CACNG6 ZNF727 WFDC12 CCL17 RAB26 SCNN1A ERICH3 HHIP RYR1 RND1 KCNMB4 ITGB8 CDH3 MMP3 CRABP2 FAM177B TNC HMGA2 CHST9 KCNK2 SORBS2 ST6GALNAC2 ZFP42 NPAS3 PER3 DLL3 GALNTL6 DISP3 SMIM31 PADI3 KLK13 CA10 BPIFA2 HTR1D LCN12 HDAC9 MSI1 ENAM AKR1C1 SYT7 EN2 RNF228 F2 KCNQ2 CSF2 C2CD4D SEC11C PITX2 HAS3 PAK3 MEGF11 CGA WIF1 THEM5 RASD1 KRT32 RNF183 INHA COLEC11 C2 GABRG3 NR0B1 PLA2G4A PAH ETNPPL CPS1 NKX3-2 ATP6V1B1 CSF3 MUC2 CPE SIK1 HHIPL2 INSYN2A C8B HPN TMED6 RPH3AL CARD14 TENM1 SACK1B SLC1A7 EYS KCNN4 EGR4 TRIM72 CHRNA9 PI3 ULBP1 PCSK2 GNRH2 TBX15 NPC1L1 SMOC1 ABLIM2 CHAT HACD1 AQP7 LAIR2 FGB KRT5 OCA2 CALCA KIAA1549 ANKS4B PRRX2 SRARP TNNT1 ZNF486 CCNP CRYBG1 KRT15 CAPN9 DOC2B FGG CHRD SYT16 ANKRD36C CRIPTO TMEM63C NWD1 EFHC2 SPDEF GPR87 KLB NPBWR1 HRC ARHGAP20 SH3RF2 ERO1B RHOBTB2 FADS6 MUC6 SLC9A4 PLEKHG2 CA6 KCNK3 DACT2 PLA2G10 GLTPD2 DIO1 APOBEC3B USP9Y COL17A1 ECEL1 TFF3 MYO3B SLC28A3 B3GALT5 CLDN10 IL37 ATP13A4 LCT ANKFN1 GP2 CA8 TGM5 DDC CELF3 PRMT8 SCD5 NKAIN3 LPAR1 SPRR2D ANKRD22 CX3CL1 FAM181A ERVH48-1 PGBDF AQP3 DNAH9 IFIT1 DMBX1 FGFBP1 PADI1 FAT2 PAEP AKR1C2 SMKR1 FABP6 ISL1 ZNF730 F3 MCOLN3 MUC5AC ELAPOR1 RNF186 PDE3A EIF1AY TACC2 LRRTM1 AKR7L GLYATL2 STUM HTR3B FOXA3 SERPINF2 CCL20 IL36G PRRT1B PAPPA2 NYAP2 AMIGO2 ABCA4 SUCNR1 CYP24A1 GEM PPARGC1A WNT10A ADAM2 GAL HOXC13 BCAS1 GDF5 FXYD4 PDE4D ADGRF1 OPN3 KRT14 CHL1 DPP4 XDH ZIC5 MET FOXI3 S100A5 CXXC4 ORM2 CD1A DEFB1 KIT SLC16A14 KCNC2 C6orf141 TCF24 MAOA TMTC1 DNER CCK ABCC8 MMP28 TESC TP63 ZDHHC15 LCN15 UTY VTCN1 PTPRT SPRR1B ZNF682 GABBR2 WNK2 INSM1 NGEF BPIFB2 DMRT2 MUC16 MAPK4 GPT2 KSR1 MUC5B PIK3C2G ZNF737 CD1B IVL POU3F2 MAP7D2 NTNG2 CNGB3 ADGRV1 USH1G CKMT1B ATP2C2 TSPAN11 PDE10A CYP2S1 ZNF626 NMNAT2 CCL28 PPP1R14C BTG4 CKMT1A KCNU1 LYPD5 VSIG1 ATOH8 DDIT4L OR10H1 FCGBP REN HOXC10 CLCA2 ORM1 FUT9 SPTB WNT7A ZMAT4 MTMR7 NKX2-3 CHGB FOXE1 PGC CT83 KRT23 DCHS2 FGL1 UGT3A1 PCK1 AKR7A3 AMBP PLD5 NR4A2 CALCB CHST4 HCAR2 LYPD6B ZPLD1 C8A HLA-DQB2 GJA3 COL21A1 CA5A BASP1 ZNF114 SACK1A FGA DNAJC12 SLC2A12 AOC1 MAJIN AMOT ALPG WDR72 GSTA1 SLC38A8 SLC14A2 EPS8L3 ASCL1 CYP2F1 AGR2 KRT81 PERCC1 GRM5 PHOX2B KCNQ5 TBX10 CRLF1 GAS2L2 BARX1 SPINK1 OBP2A CALB2 COL25A1 RNASE7 AKR1C4 CIT HGD CATSPER1 HMGB3 KLK12 CBY2 IRS2 ODC1 LRFN2 AKR1C3 SPRR3 HOXD1 CACNA2D2 MYBPH DIRAS3 C10orf71 VIPR2 EREG HLA-DQA2 CDH15 ABCC2 BBOX1 C6orf15 FAM9B SPAG6 MMP13 ABCA13 TFF1 MUC13 VIL1 TLL2 CHRDL2 AVPI1 MYO16 ENTPD8 PRSS3 CRABP1 MYEOV UCHL1 RASSF10 RADX ANXA1 NKX6-1 MSX2 NTS ZNF90 TTC39C IL36RN SCG2 SPTSSB SMIM24 CABYR B4GALNT2 SYT12 KLK5 GRK1 SLC5A1 KRT4 S100P PCP4 EDARADD ATP13A5 GKN2 DUSP9 CXCL14 MUC22 MTARC1 LGSN KLK14 ID1 ZIC2 IL17C MEGF10 SOX14 IFI44L PDLIM4 BHLHA15 ACTBL2 MME SFTPB CPLX2 MISP SLC6A20 RET LBP PAPPA PHGR1 RFX6 NPW FABP3 UGT2B4 MMP7 CCR9 ZFY FOXP2 C9orf152 SYCP2L TCIM MYCN KRT16 NETO1 ATP1B1 BMP6 F7 SLC60A1 TMEM229A KLK11 SST TSPAN8 CNGA3 ZNF710 NEURL3 FZD10 BRINP1 TFCP2L1 TNFSF11 RPS4Y1 BPIFB4 PDE3B FURIN C8G

Column: Table_6.xlsx-Sheet_1-Supplementary_Table_S6_Screening_of_differentially_expressed_genes_in_different_STK11_status_in_LUAD_cohort
Genes (54): HAL ETNPPL MUC5AC BMP6 AKR7L AKR7A3 TP63 MUC13 THPO SLC14A2 DUSP4 CPS1 GPR87 SPINK1 PDE3A TSPAN8 PCSK1 VIL1 HGD FOXA3 HAVCR1 ENTPD8 ASCL1 CALCA PDE10A TFF3 LGSN SPDEF S100P TFF1 KRT5 FGL1 MUC6 AMBP CGA RET EPS8L3 MYEOV PKP1 MUC2 SPINK4 TESC SLC7A2 CELF3 BHLHA15 ANKS4B SEC11C COL25A1 C9orf152 SMOC1 KCNE4 KLB ABCC2 DNAJC12

Column: Table_7.xlsx-Sheet_1-Supplementary_Table_S7_Screening_of_differentially_expressed_immune_related_genes_in_different_STK11_status_in_lung_cancer_cohort
Genes (7): CALCA S100P PCSK1 THPO BMP6 MUC5AC CGA
